Paper: PMC9886283 (part 220 of 238)
Gene lists read by software from the paper's tables and supplementary files (Rummagene). Names were converted to human gene symbols, whatever the organism studied; row order is not kept.

Column: Table1.XLSX-target_module_dn_symbol-Unnamed_190
Caption: Click here for additional data file
Genes (2482): A2M AAR2 AASS ABCA3 ABCC10 ABCC3 ABCF3 ABHD10 ABI3BP ABITRAM ABL1 ACACA ACADM ACAT1 ACAT2 ACBD3 ACE ACHE ACLY ACOT7 ACOT9 ACOX1 ACTB ACTMAP ACTR6 ACTR8 ACVR2A ACYP1 ADAM11 ADAMTS9 ADAMTSL4 ADCY2 ADCY6 ADD2 ADGRE2 ADGRG2 ADH5 ADI1 ADM ADRB1 AFG3L2 AFTPH AGA AGFG1 AGK AGO4 AGPAT1 AGPAT5 AHCY AHDC1 AIFM1 AIP AK1 AKAP3 AKAP6 AKAP7 AKR7A2 AKT1 ALAS1 ALDH1A3 ALDH1B1 ALDH7A1 ALDH9A1 ALG12 ALG8 ALOXE3 AMIGO2 AMOT AMPD3 ANAPC13 ANAPC15 ANGPTL7 ANKRA2 ANKRD11 ANKRD28 ANKS1A ANO2 ANP32A ANP32E ANXA2 ANXA5 ANXA7 AOAH AP1S2 AP2S1 APAF1 APBB3 APEX1 APH1B APOBR APOD APOO APPBP2 APPL2 APRT ARAP2 ARCN1 ARF1 ARF5 ARHGAP15 ARHGAP17 ARHGAP19 ARHGAP26 ARHGAP35 ARHGAP45 ARHGAP5 ARHGDIG ARHGEF16 ARHGEF2 ARHGEF3 ARHGEF4 ARHGEF5 ARHGEF7 ARHGEF9 ARL3 ARL6IP1 ARMC8 ARMCX4 ARMCX5 ARNT ARNT2 ARPC1B ARPC4 ARPC5L ARSA ASAP1 ASCC2 ASF1A ASF1B ASPH ASPM ASPN ATAD3A ATF1 ATF2 ATF4 ATF5 ATG2A ATG3 ATMIN ATOSB ATOX1 ATP11B ATP1A2 ATP1B1 ATP1B3 ATP2A2 ATP2B1 ATP2B2 ATP5F1B ATP5F1E ATP5IF1 ATP5MC1 ATP5ME ATP6V0E2 ATRNL1 AUP1 AURKAIP1 AURKB AVEN AVPR1A AZGP1 B2M B3GAT3 B3GNT3 B4GALT6 B4GALT7 B4GAT1 BABAM1 BACH2 BAG3 BANF1 BANK1 BATF3 BAZ1A BBC3 BBS10 BBS9 BCAM BCCIP BCKDHB BCKDK BCL2L10 BCL2L11 BCL2L14 BCL7B BCLAF1 BEGAIN BEND5 BHLHE41 BIRC3 BLMH BLNK BLVRA BLVRB BLZF1 BMI1 BMPR1A BMS1 BMX BNC2 BNIP2 BOP1 BRAF BRCA1 BRD1 BRD3 BRD7 BRF2 BRIP1 BRMS1 BRPF1 BRSK2 BSDC1 BSN BSPRY BST2 BTD BTF3 BTG2 BTN3A1 BUB1 BUB3 BUD31 BZW1 C10orf95 C11orf24 C11orf58 C1D C1GALT1 C1GALT1C1 C1QA C1orf159 C2CD5 C5 C6 CA12 CA14 CA2 CA4 CA6 CACFD1 CACNA1C CACNA1D CACNA1G CACNA2D2 CACYBP CAD CALCRL CALHM2 CAMK1G CAMK2A CAMK2B CAMK2G CAMLG CAMSAP2 CANT1 CAP1 CAPG CAPN10 CAPN11 CAPZA1 CAPZB CARHSP1 CASC3 CASP5 CASQ1 CAST CBLB CBR1 CBX1 CBX3 CBX7 CC2D1A CCDC15 CCDC6 CCK CCL5 CCNB2 CCNC CCND1 CCND2 CCND3 CCNE2 CCNG1 CCNH CCNT2 CCR4 CCT2 CCT3 CCT4 CCT5 CCT6A CCT7 CD151 CD164 CD19 CD226 CD320 CD36 CD40 CD53 CD68 CD81 CD8A CD99 CDC123 CDC25A CDC25B CDC25C CDC42 CDC42EP1 CDC42EP3 CDCA3 CDCA8 CDH13 CDH15 CDH8 CDH9 CDK1 CDK12 CDK14 CDK19 CDK20 CDK2AP1 CDK3 CDK5R2 CDK5RAP2 CDK9 CDKL3 CDKN1B CDKN2D CDON CDT1 CDV3 CEMIP2 CEND1 CENPA CENPB CENPC CENPE CENPF CENPM CENPN CENPU CEP15 CEP162 CEP295 CEP63 CEP83 CERS4 CFAP410 CFAP74 CFB CGREF1 CHAC1 CHAF1A CHCHD2 CHD5 CHD9 CHERP CHL1 CHMP4A CHMP6 CHRNA10 CHST1 CHST15 CHSY1 CIAPIN1 CIB2 CIC CIRSR CISD1 CISH CKAP2 CKS1B CKS2 CLBA1 CLCA4 CLCF1 CLDN18 CLDN3 CLEC10A CLEC1A CLEC3B CLEC5A CLGN CLIC4 CLIP2 CLIP3 CLN3 CLN8 CLPP CLTB CLTC CLTCL1 CLU CLUH CLUL1 CMA1 CMC2 CMPK1 CNIH1 CNN3 CNNM2 CNOT7 CNP CNPPD1 CNR1 CNR2 CNTNAP2 COA1 COA3 COA4 COASY COCH COL14A1 COL3A1 COL4A1 COL5A1 COL5A3 COL8A2 COL9A2 COLGALT1 COMMD8 COPB1 COPG1 COPS3 COPS6 COPS7A COPS7B COPZ2 COQ6 CORO1C COTL1 COX17 COX5A COX6A1 COX7A2 COX7B COX8A CPE CPEB3 CPNE1 CPOX CPPED1 CPSF1 CR2 CREB5 CREBBP CRHR1 CRIP2 CRISP2 CRISP3 CRK CRY1 CRY2 CSDC2 CSE1L CSK CSRP1 CSRP2 CST3 CSTF1 CTBP1 CTC1 CTDSP2 CTF1 CTNNBIP1 CTPS1 CTR9 CTSA CTSO CTTN CUBN CUL4B CUX2 CX3CR1 CXCL10 CXCL14 CXCL9 CXXC4 CYB561D2 CYB5R3 CYBC1 CYC1 CYCS CYLD CYP2D6 DAB2 DAD1 DAG1 DAPK3 DAPP1 DARS1 DAZAP2 DBF4 DBF4B DBN1 DBR1 DCAF1 DCAF6 DCBLD2 DCLRE1A DCP2 DCPS DCTN3 DCUN1D2 DCXR DDB1 DDIT4 DDO DDR2 DDX10 DDX18 DDX21 DDX23 DDX24 DDX39A DDX5 DDX50 DECR1 DENND1B DENND4C DERA DET1 DGUOK DHCR7 DHODH DHRS12 DHRS7 DHRS7B DIAPH1 DIMT1 DIP2A DIPK1A DIPK2B DIRAS3 DKC1 DKK2 DLGAP1 DLGAP4 DLGAP5 DLST DMAC2 DMAC2L DMTN DNAH17 DNAJA3 DNAJB1 DNAJB6 DNAJB9 DNAJC1 DNAJC9 DNALI1 DNMT1 DNMT3A DNMT3B DNTTIP2 DOK2 DOLK DOLPP1 DONSON DPAGT1 DPF2 DPH2 DPH5 DRAP1 DRG1 DRICH1 DSC3 DSCC1 DSP DTL DTNB DTYMK DUS1L DUS4L DUSP12 DUSP3 DUT DYM DYNC1H1 DYNC1I1 E2F6 EBNA1BP2 EBP ECHDC3 ECHS1 ECI2 EDEM1 EDEM2 EDEM3 EDF1 EDIL3 EDN1 EDNRA EEA1 EEF1A1 EEF1AKMT3 EEF1D EEF2 EFCAB11 EFCAB14 EFHD2 EFL1 EFNA1 EFNA5 EGFR EHD2 EHMT2 EIF1 EIF1B EIF2B3 EIF3F EIF3H EIF3I EIF3M EIF4A1 EIF4A3 EIF4B EIF4EBP1 EIF4ENIF1 EIF6 ELAC2 ELAVL2 ELF1 ELK3 ELK4 ELOVL1 ELOVL4 EML1 EML2 EML3 EMP2 ENDOG ENDOU ENO1 ENOPH1 ENOSF1 ENTREP3 EOLA2 EPB41L2 EPHA1 EPN3 EPOR ERAP2 ERBB2 ERBB3 ERC1 ERG28 ERGIC2 ERGIC3 ESD ESM1 ESPL1 ESRP2 ESRRG ETFA ETFB ETHE1 ETV7 EXOSC10 EXOSC4 EXOSC7 EXOSC9 EXT1 EYA2 EZH1 F2R F3 FABP7 FADS1 FAM120A FAM124B FAM163A FAM168B FAM171A1 FAM193A FAM216A FAM222B FAM32A FAM50A FASN FASTKD2 FASTKD3 FASTKD4 FAT1 FAT2 FAU FBLN2 FBXL5 FBXO2 FBXO41 FBXO42 FBXO7 FCER1G FCGBP FCGR2B FCN1 FDPS FERMT2 FERRY3 FEZF2 FFAR3 FGF12 FGFBP1 FGFR3 FH FHL2 FKBP10 FKBP11 FKBP15 FKBP1A FKBP3 FKBP4 FKRP FLNA FLOT2 FLT1 FLVCR2 FN1 FN3KRP FNBP1 FNDC4 FOLR3 FOXJ3 FOXK2 FOXM1 FOXO1 FPGS FPR2 FRMPD1 FST FSTL1 FUCA1 FUT1 FUT6 FUT8 FZD1 FZD10 FZD3 FZD5 FZD9 G6PD GABARAPL1 GABBR2 GABRA4 GABRD GADD45A GADD45GIP1 GAGE1 GAL GALC GALK1 GALNT14 GALNT7 GAN GANAB GART GATA4 GBX2 GCA GCDH GCHFR GCK GCNT1 GDAP1L1 GDF10 GDF15 GEMIN2 GEMIN6 GET1 GFPT1 GGA2 GGA3 GGPS1 GIGYF2 GIMAP4 GINS2 GJA1 GJA4 GLB1 GLB1L GLI2 GLMN GLOD4 GLRB GLRX2 GLRX3 GMDS GMFG GMNN GNA11 GNAS GNB1L GNB2 GNB5 GNG10 GNG12 GNG13 GNL3 GOLGA2 GOLGA3 GOLGA4 GOLGA7 GOLGA8A GOLPH3 GOLT1B GON4L GPAA1 GPATCH1 GPATCH2L GPATCH3 GPI GPLD1 GPR143 GPR162 GPR20 GPR37L1 GPR63 GPR65 GPR87 GPX3 GPX4 GPX7 GREB1 GRIK1 GRIK4 GRIN1 GRIN2C GRK3 GRK4 GRK5 GRPEL1 GRSF1 GRWD1 GSAP GSDME GSE1 GSK3A GSK3B GSR GSS GSTA4 GSTK1 GSTM3 GSTO1 GSTP1 GTF2B GTF2H5 GTF3A GTF3C2 GTF3C4 GTPBP2 GTPBP8 GTSE1 GUCY1A1 GUK1 GZMM H2AJ H2AX H2AZ1 H2BC12 H3-3B H6PD HACD1 HACD2 HACD3 HADHA HAPLN1 HAPLN2 HARS1 HAUS4 HAX1 HBEGF HCLS1 HDAC1 HDAC5 HDAC6 HDAC9 HDDC2 HDHD5 HEATR6 HECA HECTD3 HEMK2 HERC4 HERC5 HEY1 HGH1 HGS HHAT HIC1 HIF3A HIKESHI HK1 HLA-A HLA-DQB1 HLF HLTF HMG20B HMGB1 HMGB3 HMGN1 HMGN4 HMGXB4 HMMR HMOX1 HNRNPA1 HNRNPA2B1 HNRNPAB HNRNPC HNRNPD HNRNPH1 HNRNPL HNRNPR HNRNPUL1 HOMER1 HOMER2 HOXB6 HOXC13 HOXC6 HPCAL4 HPF1 HPS4 HRC HRH3 HRK HSBP1 HSD17B10 HSD17B4 HSDL2 HSF1 HSF2 HSF4 HSP90AA1 HSPA13 HSPA14 HSPA1L HSPA4L HSPA8 HSPB1 HSPB3 HSPE1 HSPG2 HSPH1 HTATSF1 HYAL1 HYOU1 IARS1 IBTK ICAM3 ICAM5 ICOSLG IDI1 IER3 IFITM1 IFITM3 IFNGR2 IFT46 IGF2R IGFBP3 IGFBP4 IGFBP7 IGSF9B IKZF2 IL12RB2 IL15RA IL1B IL1RN IL2RG IL36R IL36RN IL4R IL6ST IMP3 IMPA2 IMPDH1 IMPDH2 ING1 ING3 ING4 INPP5D INTS13 INTS3 IP6K2 IPO13 IPO5 IPO7 IPO9 IQCE IQGAP1 IQSEC2 IQSEC3 IRAK1 IRF2BP1 ISLR ISOC2 ITFG1 ITGA1 ITGA4 ITGA8 ITGA9 ITGAE ITGAV ITGB5 ITGBL1 ITIH2 ITPKB ITPR1 ITPRID2 JADE1 JADE2 JAG1 JHY JMJD4 JMJD6 JPH2 JTB JUN KANK2 KANSL2 KAT5 KATNA1 KATNIP KBTBD4 KCNAB3 KCNC4 KCND1 KCNE4 KCNJ12 KCNJ2 KCNJ6 KCNK5 KCNMB3 KCNS3 KCNV1 KCTD13 KCTD2 KCTD7 KDELR1 KDELR2 KDM2A KDM3A KDM6A KDM7A KDM8 KDR KEAP1 KHDRBS1 KIDINS220 KIF18B KIF1A KIF2C KIFBP KIFC1 KLF13 KLF3 KLF4 KLHL12 KLHL29 KLHL7 KLK12 KLK6 KLK7 KLKB1 KLRF1 KNTC1 KPNA2 KPNB1 KREMEN2 KRIT1 KRT10 KRT18 KRT37 KRT7 KRT76 KRT9 LAG3 LAIR1 LAMC1 LAMP1 LAMTOR2 LAMTOR3 LANCL1 LANCL2 LAP3 LAPTM4B LAPTM5 LARS2 LBR LCAT LCMT1 LDHB LEPR LETM1 LGALS1 LGALS3 LGALS3BP LGALS9 LGALSL LGR4 LIG1 LILRB1 LIMD2 LIMK2 LINS1 LMO2 LONP1 LPAR3 LRBA LRCH3 LRIF1 LRIG1 LRIG2 LRP10 LRP12 LRP5 LRRC1 LRRC20 LRRC40 LRRC41 LRRC47 LRRC59 LRRK1 LRRN2 LRRN3 LRRTM4 LSM14B LSM2 LSM3 LSM4 LSM5 LSM8 LSP1 LST1 LTB4R LTBP4 LUC7L2 LUM LUZP2 LY86 LYPD3 LYPLA1 LYRM1 LZTR1 MAB21L1 MACIR MACROD1 MACROH2A2 MAD1L1 MAD2L1 MAD2L1BP MAGED1 MAK16 MANF MAP2K1 MAP2K4 MAP3K12 MAP3K13 MAP3K3 MAP3K4 MAP3K7CL MAP4K2 MAP7D1 MAPK8IP2 MAPK8IP3 MAPK9 MAPKAPK2 MAPKAPK5 MAPKBP1 MAPRE2 MAT2A MATN1 MATN2 MAZ MBNL1 MBTPS1 MBTPS2 MCCC2 MCF2 MCPH1 MCRS1 MCTS1 MDH1 MDH2 ME1 MECP2 MED14 MED22 MED25 MED6 MED7 MEGF6 MEGF8 MELK MEOX1 METRN METTL17 METTL18 METTL8 METTL9 MGAT3 MGAT4B MGMT MGRN1 MGST3 MICA MICAL3 MICALL1 MICU2 MID1IP1 MID2 MIER2 MIF MINK1 MIS12 MIS18A MKNK2 MKRN2 MLF1 MLF2 MMP14 MMP19 MMP27 MMP3 MMUT MN1 MOB3B MON1B MORC4 MORF4L1 MPHOSPH10 MPHOSPH9 MPPE1 MPPED1 MPRIP MPST MPZL1 MRPL15 MRPL16 MRPL17 MRPL18 MRPL2 MRPL20 MRPL23 MRPL24 MRPL3 MRPL39 MRPL42 MRPL46 MRPL58 MRPS11 MRPS14 MRPS16 MRPS27 MRPS33 MRPS34 MRPS7 MRTFA MS4A1 MS4A4A MSMO1 MSN MSRB1 MSX1 MTA1 MTCH2 MTHFD2 MTMR11 MTMR9 MTNAP1 MTOR MTR MUL1 MXRA7 MYB MYBL2 MYC MYCT1 MYF5 MYG1 MYH14 MYL12B MYL4 MYLK3 MYO16 MYO1D MYOC MZT2A N4BP2L1 N4BP2L2 N4BP3 NAB1 NACA NAE1 NAGLU NAMPT NAP1L1 NAP1L2 NASP NBAS NBR1 NCAM1 NCAPH NCBP2 NCF2 NCK1 NCOA1 NCOA6 NCR3 NDC1 NDC80 NDST3 NDUFA1 NDUFA6 NDUFAF4 NDUFB11 NDUFB3 NDUFB4 NDUFB6 NDUFB7 NEB NEDD4 NEFM NEK1 NEK9 NELFA NEMP1 NENF NET1 NEU1 NEURL1 NEUROD6 NFAT5 NFATC4 NFE2L3 NFU1 NFYA NGLY1 NHLH1 NIN NIPA2 NIPSNAP1 NIT2 NLE1 NLGN4Y NME4 NMRK1 NNMT NNT NOAZFP NOC3L NOL11 NOL3 NOL6 NOL8 NOLC1 NOP16 NOP56 NOSIP NOTCH3 NOTCH4 NOVA2 NOX4 NPC2 NPM1 NPM3 NPTX2 NPY1R NQO1 NR0B2 NR1H3 NR2F2 NR2F6 NR4A3 NR6A1 NRAS NRDC NRDE2 NRG2 NRGN NRIP3 NRP1 NSA2 NSD3 NSUN5 NTF3 NUBP1 NUBPL NUCKS1 NUDT1 NUDT13 NUDT18 NUP107 NUP153 NUP37 NUP43 NUP62 NUP85 NUP88 NUP98 NUSAP1 NVL NXN NXPH3 NXPH4 OASL OAZ1 OCA2 OGDHL OGT OLA1 OMD OPRL1 OR10H3 ORAI2 ORC1 ORC5 ORC6 ORMDL2 OSGIN2 OTUB1 OXA1L OXSR1 OXTR P2RX1 P2RY14 P3H2 PA2G4 PACS1 PAFAH1B1 PAK2 PAK4 PALS1 PAM16 PAMR1 PAOX PAPPA PAQR3 PARD6A PARN PARP1 PARP11 PARP8 PARVA PATZ1 PAX5 PAXIP1 PBK PBLD PBXIP1 PCBP4 PCCB PCDH1 PCDHA9 PCDHB6 PCGF2 PCM1 PCMT1 PCNA PCNP PCOLCE PCOLCE2 PCYOX1 PCYT1B PDCD10 PDCD5 PDCD6IP PDCL PDE2A PDE3A PDE6B PDE7B PDE9A PDGFRB PDK2 PDK3 PDK4 PDLIM2 PDLIM4 PDPK1 PDPR PDS5A PDYN PDZD2 PDZD7 PEBP1 PEG10 PEMT PERP PEX13 PEX16 PEX26 PEX5L PFAS PFDN1 PFKFB3 PFKFB4 PFKL PFKM PFN1 PGLYRP4 PGPEP1 PHB1 PHC3 PHF8 PHKG2 PHLDA2 PHLPP1 PHYH PIAS3 PIAS4 PICK1 PIDD1 PIEZO2 PIGH PIGQ PIGV PIK3C3 PIK3CB PIK3R1 PIN1 PIP5K1C PIPOX PIR PITPNA PITPNB PITRM1 PKD2 PKM PKMYT1 PLA2G15 PLA2G6 PLA2R1 PLAA PLAGL2 PLCB1 PLCD1 PLCH2 PLCL1 PLEC PLEKHA2 PLEKHA5 PLEKHF1 PLEKHG6 PLEKHM1 PLK1 PLPBP PLPP2 PLVAP PLXNB2 PMF1 PMM2 PNISR PNMA1 PNMA2 PNP PNPLA2 POGZ POLD1 POLDIP2 POLE2 POLQ POLR1C POLR1D POLR2F POLR2I POLR2L POLR3D POLR3E POT1 POU3F3 PPA2 PPARA PPARD PPCS PPFIA4 PPFIBP1 PPIA PPIB PPID PPIE PPIF PPIP5K1 PPM1G PPM1H PPOX PPP1CA PPP1CC PPP1R10 PPP1R12A PPP1R12B PPP1R15A PPP1R37 PPP1R3C PPP1R8 PPP1R9A PPP2R3A PPP2R5C PPP4R3A PPP6R2 PPRC1 PQBP1 PRC1 PRCC PRCP PRDM1 PRDM5 PRDX2 PREB PRG4 PRIM1 PRKAA1 PRKAA2 PRKACA PRKCG PRKD3 PRKDC PRKG1 PRKN PRKRA PRKX PRMT1 PRMT5 PRMT7 PRORP PROSER1 PRPF19 PRPF40A PRPH2 PRPSAP2 PRR36 PRR5L PRSS16 PRSS23 PRSS53 PRUNE1 PRUNE2 PSAP PSD4 PSEN1 PSG2 PSIP1 PSMA3 PSMA4 PSMB3 PSMB5 PSMB6 PSMB7 PSMB8 PSMB9 PSMC1 PSMC3 PSMD10 PSMD12 PSMD14 PSMD4 PSMD7 PSME1 PSMF1 PSMG2 PSRC1 PTAFR PTBP1 PTBP2 PTCD3 PTDSS1 PTEN PTGER3 PTGIR PTGS1 PTK2 PTOV1 PTP4A2 PTPA PTPN12 PTPN14 PTPN21 PTPN22 PTPN4 PTPN7 PTPRC PTPRH PTPRK PTPRO PTPRT PTX3 PUF60 PUM2 PUM3 PURA PUS7 PWP1 PXDN PXMP2 PYCR1 PYROXD1 QKI QPCT QTGAL QTRT1 R3HCC1 RAB11FIP3 RAB11FIP5 RAB17 RAB1A RAB1B RAB25 RAB32 RAB33A RAB35 RAB36 RAB38 RAB3B RAB3GAP2 RAB5A RAB5C RABAC1 RABEPK RABGAP1 RAD21 RAD51 RAD51AP1 RAD54B RADX RAE1 RAF1 RAN RANBP1 RAP1GDS1 RAPGEF4 RAPSN RARA RASA2 RASA3 RASAL1 RASGRP2 RASGRP3 RASL11B RASL12 RASSF1 RASSF7 RB1CC1 RBBP6 RBBP7 RBCK1 RBM10 RBM14 RBM15 RBM15B RBM22 RBM23 RBM26 RBM28 RBM34 RBM4B RC3H2 RCC1L RCHY1 RCN1 RDH14 REC8 RELA REM1 RER1 RERE RERGL RETREG3 RFC2 RFC4 RFK RFTN1 RGCC RGP1 RGS14 RGS19 RGS20 RGS4 RGS9 RHBDL1 RIOK2 RIT1 RLIG1 RMC1 RMDN1 RNASEH2A RND2 RND3 RNF10 RNF111 RNF114 RNF130 RNF208 RNF216 RNF24 RNF4 RNF40 RNF43 RNF6 RNMT RNPEP RNPEPL1 RNPS1 ROCK2 RP2 RPA1 RPA2 RPAP2 RPGRIP1L RPH3AL RPL12 RPL13A RPL14 RPL15 RPL17 RPL18 RPL19 RPL23A RPL26L1 RPL27 RPL27A RPL3 RPL30 RPL31 RPL32 RPL34 RPL36AL RPL37A RPL38 RPL41 RPL7A RPL8 RPLP0 RPN1 RPS12 RPS14 RPS2 RPS20 RPS27 RPS27A RPS27L RPS4X RPS4Y1 RPS6 RPS6KA1 RPS6KA2 RPS6KA4 RPS6KA6 RPSA RRM1 RRP1 RRP15 RRP1B RSAD1 RSAD2 RSL24D1 RTF1 RTN4 RTRAF RUFY1 RUSC2 RUVBL2 RXYLT1 RYR3 S100A11 S100A13 S100A5 S100B S100PBP SAC3D1 SACM1L SACS SAE1 SAMD14 SAMD4A SAMD4B SAMM50 SCAF11 SCAMP3 SCAMP4 SCCPDH SCD SCG3 SCG5 SCGB1D2 SCLY SCN1B SCN4A SCN7A SCNM1 SCNN1A SCP2 SCPEP1 SCRG1 SDC3 SDHAF1 SDHB SDHD SEC11A SEC16A SEC23A SEC23IP SEC31B SEC61A1 SEC61B SEC62 SEC63 SEH1L SEL1L SELENOT SEMA3A SEMA4A SEMA4C SEMA4D SEMA4F SEMA6C SERBP1 SERPINA7 SERPINB4 SERPINB6 SERPINH1 SERTAD2 SET SETBP1 SETD2 SETD3 SETD5 SETX SEZ6L SF1 SF3A1 SF3A3 SF3B1 SF3B2 SFPQ SFRP5 SFXN1 SGCA SGCB SGCD SGMS1 SGPL1 SGTA SH2B1 SH2D3A SH3BP2 SH3PXD2A SH3TC2 SHB SHCBP1 SHISAL1 SHLD2 SHMT1 SHOC2 SHOX2 SHQ1 SIGLEC7 SIGLEC8 SIGMAR1 SIPA1L1 SIRT4 SIVA1 SKA1 SKIC3 SKIC8 SKP1 SLC10A3 SLC12A2 SLC12A8 SLC14A2 SLC15A3 SLC16A3 SLC17A6 SLC19A2 SLC1A1 SLC22A17 SLC25A1 SLC25A10 SLC25A13 SLC25A15 SLC25A37 SLC25A38 SLC25A4 SLC25A46 SLC25A5 SLC25A6 SLC26A2 SLC2A11 SLC2A4RG SLC2A6 SLC30A9 SLC31A1 SLC31A2 SLC34A2 SLC35A1 SLC35B1 SLC35E1 SLC35E3 SLC37A4 SLC38A1 SLC39A1 SLC3A2 SLC43A3 SLC44A4 SLC52A2 SLC67A2 SLC6A12 SLC6A9 SLC7A1 SLC7A5 SLC7A7 SLC8A1 SLC9A5 SLC9D1 SLCO2A1 SLF2 SLIRP SLIT1 SLITRK2 SMAD2 SMAD4 SMAP1 SMARCA5 SMARCC1 SMARCD2 SMC2 SMG5 SMG8 SMOX SMS SMYD3 SNAP29 SNAPC1 SNCB SNCG SNED1 SNF8 SNRNP25 SNRNP40 SNRPA SNRPA1 SNRPB SNRPB2 SNRPC SNRPD1 SNRPD3 SNRPE SNRPF SNRPN SNX10 SNX17 SNX24 SNX6 SOCS6 SON SORBS3 SORD SOS1 SOX13 SOX18 SOX3 SOX4 SP3 SP4 SPAG7 SPATA2L SPC25 SPDL1 SPEG SPG21 SPIDR SPN SPRED2 SPSB1 SPTAN1 SPTB SPTBN5 SPTLC1 SQLE SQSTM1 SREBF1 SREBF2 SREK1 SRF SRGAP3 SRI SRM SRP54 SRP72 SRRT SRSF1 SS18L2 SSBP1 SSBP2 SSH3 SSR2 ST7 ST8SIA3 STAM STARD5 STARD8 STAT2 STAT6 STEEP1 STIL STK25 STK38L STMN1 STOM STON1 STRADA STRN4 STUB1 STX4 STXBP5L STYK1 STYXL1 SUCLG1 SUGCT SULT1A2 SUPT16H SUPT5H SURF1 SURF2 SUSD4 SUV39H1 SUV39H2 SUZ12 SYDE1 SYNCRIP SYNE3 SYNGR1 SYNGR3 SYNM SYNRG SYPL1 SZT2 TACC1 TACC3 TADA3 TAF10 TAF2 TAF4B TAF5 TAF6L TAF9 TANC2 TAOK2 TAPBP TARBP1 TARBP2 TAS2R16 TASL TATDN2 TAX1BP1 TBC1D15 TBC1D16 TBC1D17 TBC1D22A TBC1D4 TBC1D5 TBCD TBP TBPL1 TBX1 TBX5 TBX6 TBXA2R TCEA2 TCERG1 TCF15 TCF7L1 TCN1 TCOF1 TDP1 TEDC2 TERF1 TERF2IP TES TEX14 TEX261 TFDP1 TFG TFPI2 TGFB1I1 TGOLN2 THADA THAP3 THBS1 THBS2 THOC5 THRAP3 TIA1 TIAL1 TIMELESS TIMM13 TIMM17B TIMM9 TIMP1 TIPARP TIPIN TIPRL TJP1 TKT TLCD3A TLE5 TLK2 TLR7 TM9SF3 TM9SF4 TMBIM6 TMCO1 TMED2 TMED3 TMEFF1 TMEM109 TMEM121 TMEM140 TMEM144 TMEM158 TMEM164 TMEM176B TMEM183A TMEM184B TMEM184C TMEM230 TMEM242 TMEM33 TMEM50A TMEM50B TMEM62 TMEM70 TMEM87A TMEM9B TMPO TMX1 TMX4 TNF TNFRSF10B TNFRSF10C TNFRSF12A TNFRSF21 TNFSF13 TNKS TNNI3 TNS1 TNS3 TOE1 TOMM20 TOMM22 TOMM34 TOMM70 TOP2B TOPORS TP53 TP53AIP1 TP53BP2 TP73 TPI1 TPM1 TPM2 TPRA1 TPT1 TRADD TRAF6 TRAK1 TRAK2 TRAM1 TRAPPC6A TREM2 TRIB3 TRIM2 TRIM27 TRIM28 TRIM36 TRIM37 TRIM5 TRIP10 TRIP11 TRIP13 TRMT112 TRO TROAP TRPC4 TRPC6 TSC2 TSEN34 TSNAXIP1 TSPAN13 TSPAN14 TSPAN3 TSPAN4 TSPO TSR1 TSR2 TSR3 TST TTC19 TTLL1 TTYH1 TUBA4A TUBA8 TUBB TUBB2A TUBB3 TUBB4A TUBB4B TUBB6 TUBGCP3 TUSC3 TUT4 TWSG1 TXK TXLNA TXNDC9 TXNL4A TXNRD1 TYMS U2SURP UAP1 UBA2 UBA5 UBAP1 UBAP2 UBAP2L UBE2C UBE2I UBE2K UBE2O UBE2S UBE3C UBL5 UBR2 UBXN7 UCK2 UFL1 UFM1 UGCG UGGT1 ULK1 UMPS UNC119 UNC50 UNC5B UNC5C UNC93B1 UPK1A UQCR10 UQCRC1 UQCRQ URB1 URI1 URM1 UROS USO1 USP11 USP13 USP20 USP22 USP27X USP33 USP7 UXT VAC14 VANGL1 VAPA VCL VCPIP1 VDAC2 VEGFA VHL VIPAS39 VNN2 VPS26A VPS28 VPS39 VPS54 VRK3 VSNL1 WAC WAPL WASF1 WASHC4 WASHC5 WBP4 WDR11 WDR12 WDR18 WDR26 WDR4 WDR74 WNK1 WRAP73 WWC3 XPC XPNPEP2 XPO1 XPO6 XRCC1 XRCC5 XYLT2 YIPF1 YLPM1 YME1L1 YPEL1 YRDC YY1AP1 ZBED4 ZBTB14 ZBTB16 ZBTB17 ZBTB25 ZBTB33 ZBTB39 ZBTB7B ZC3H11A ZC3H15 ZCCHC14 ZCCHC2 ZCCHC24 ZDHHC11 ZDHHC7 ZFAND1 ZFP36L1 ZFP36L2 ZFP37 ZFP64 ZFP69B ZFR ZFYVE21 ZMPSTE24 ZMYM5 ZMYND10 ZNF10 ZNF112 ZNF117 ZNF12 ZNF124 ZNF135 ZNF142 ZNF146 ZNF165 ZNF174 ZNF180 ZNF215 ZNF22 ZNF224 ZNF225 ZNF232 ZNF24 ZNF263 ZNF273 ZNF280B ZNF280D ZNF331 ZNF337 ZNF34 ZNF343 ZNF395 ZNF44 ZNF442 ZNF444 ZNF451 ZNF467 ZNF473 ZNF510 ZNF550 ZNF557 ZNF576 ZNF623 ZNF669 ZNF675 ZNF688 ZNF75D ZNF768 ZNF821 ZNF93 ZNHIT3 ZNHIT6 ZWILCH
